Gene lists read by software from the paper's tables and supplementary files (Rummagene). Names were converted to human gene symbols, whatever the organism studied; row order is not kept.

Genes (20): DCLRE1A MAVS EHBP1 ADGRL3 UNC79 PARP1 AHSA1 MYBL2 GRM3 CACNB2 AGPAT5 ENPP1 ARHGAP10 MSI2 OLFML1 DOCK8 MGAM TTC39C PPP3CB TFB2M
Column: v1.xml-Table_3-Gene

Genes (10): KRT3 DDX5 TJP1 IL36RN PRDM12 DLGAP2 CTBP2 ENPP6 HPSE2 FSD1L
Column: v1.xml-Table_4-Gene

Genes (15): USP42 PRAG1 OR1L6 UNC79 MTR ARHGAP10 MALT1 MYOM1 CDH13 CTBP2 DDX5 ENPP6 GRM3 H3-3A FRMPD2
Column: v1.xml-Table_5-Gene

Genes (17): SRFBP1 SOX5 NPTXR KCNC2 MCUB PSMD9 CNGB3 KCNMA1 NKAIN2 OLFML1 ENAH PDE1C CSNK1G3 SLC22A5 LEMD2 TPO MED25
Column: v1.xml-Table_6-Gene

Genes (14): SEMA3E NRP2 PCSK5 AGXT2 CPT1A IRAG2 C1orf167 MICAL2 UCHL3 RYR2 STK32B EFNA5 CACNG2 PCDH15
Column: v1.xml-Table_7-Gene

Paper: PMC3070599
